Paper: PMC9072352
Gene lists read by software from the paper's tables and supplementary files (Rummagene). Names were converted to human gene symbols, whatever the organism studied; row order is not kept.

Column: 41467_2022_29029_MOESM9_ESM.xlsx-Figure_6-Unnamed_1; 41467_2022_29029_MOESM9_ESM.xlsx-Figure_6-Unnamed_10
Genes (7): ITGB3 FOXO3 SOCS3 IRF6 PLK3 ALX1 SDK1

Column: 41467_2022_29029_MOESM9_ESM.xlsx-Supplementary_Figure_4-Unnamed_1
Genes (8): VEGFA MATN1 COL10A1 SOX9 COMP COL2A1 MMP13 ACAN
